Gene lists read by software from the paper's tables and supplementary files (Rummagene). Names were converted to human gene symbols, whatever the organism studied; row order is not kept.

Genes (17): CXCL10, CXCL8, CXCL9, EGF, HGF, IL10, IL13, IL15, IL17A, IL1B, IL2, IL4, IL5, IL6, IL7, TNF, VEGFA
Column: pntd.0008155.s002.docx-0-Biomarker
Caption: Upper and lower values of the standard curves for each analyte are displayed in **S1 Table**  Upper and lower values of the biomarker standard curves.(DOCX)  Click here for additional data file

Paper: PMC7224570
